Source: Rummagene, which extracts columns of genes from supplementary tables. Genes are given as human symbols even where the study used another organism, and not in the table's order.

Genes (8): FIS1, DDIT3, ATF4, GFAP, ATF6, OPA1, MFF, HERPUD1
Column: mmc4.docx-0-Name_of_the_genes
Caption: the housekeeping gene. The primer sets used for RT–PCR and qPCR are listed in **Table S2**  Table S2Sequences of primers used for RT-PCR and qPCR

Paper: PMC9248224
